Paper: PMC8746747 (part 1 of 6)
Gene lists read by software from the paper's tables and supplementary files (Rummagene). Names were converted to human gene symbols, whatever the organism studied; row order is not kept.

Column: pone.0261242.s011.xlsx-All_rDEGs_by_Cell_Type-gene
Caption: This increase was greatest in mild patients, correlating with previous findings of immune exhaustion (**S7 Table**)  rDEGs with their expression levels in each cell type where each rDEG’s adjusted p-values passed the p-value filter as defined in our methods section.Column headings include indicators for which conditions are being compared where applicable. The conditions are numbered: “1 = healthy control”, “2 = mild COVID-19 patient”, “3 = severe COVID-19 patient”. For example, the prefix “g2_1” indicates the comparison of mild patient expression levels minus healthy control expression levels. Log-fold change is reported relative to the natural log. Columns labeled “pct.1”, “pct.2”, or “pct.3” indicate the percentage of cells in the condition corresponding to that number with detectable expression of a particular gene. The “celltype” and “sample” columns indicate which cell type and which sample condition the rDEG passed filter in.(XLSX)  Click here for additional data file
Genes (47): APOC1 BCL2A1 C1QC CD3E CD68 CORO1A CST3 CSTB CTSB CTSD CTSL FABP4 FCER1G FTH1 FTL GBP1 GBP5 GLUL H3-3B HLA-DRA HLA-DRB5 IFI30 IFIT1 IFIT2 IFIT3 IFITM1 IFITM3 ISG15 JAK1 LGALS3 LYZ MT-CO1 MT-CO3 MT-ND4L MX1 NFKBIA NUPR1 OASL PLAUR RESF1 RPL36A RSAD2 S100A9 TMSB4X TNFSF10 TYROBP VAMP5

Column: pone.0261242.s014.xlsx-M1_MoMa-Unnamed_0
Caption: agreement in validation of BAL while MALAT1 showed 100% agreement in validation of PBMCs (S8–**S10**)  Per gene level validation tables for BAL and PBMC groups respectively.Each sheet name corresponds to the cell type presented. Row names indicate the gene being compared, and column names indicate the cohorts being compared: healthy (H), mild COVID (M), and severe COVID (S). When differential expression is detected in both the original analysis and validation, the column is labled “agree” if the change occurred in the same direction and “disagree” if it is opposite. Other labels indicate where a comparison is not available due to a lack of differential expression detected in the original analysis (na.orig), the validation set (na.val), or both (na.all).(XLSX)  Click here for additional data file
Genes (5): CTSB IFIT1 IFIT3 MX1 NFKBIA

Column: pone.0261242.s013.xlsx-M1_MoMa-Unnamed_0; pone.0261242.s013.xlsx-M2_MoMa-Unnamed_0; pone.0261242.s013.xlsx-NK-Unnamed_0; pone.0261242.s013.xlsx-CD4_T-Unnamed_0; pone.0261242.s013.xlsx-CD8_Memory_T-Unnamed_0
Caption: Per gene level validation tables for BAL and PBMC groups respectively.Each sheet name corresponds to the cell type presented. Row names indicate the gene being compared, and column names indicate the cohorts being compared: healthy (H), mild COVID (M), and severe COVID (S). When differential expression is detected in both the original analysis and validation, the column is labled “agree” if the change occurred in the same direction and “disagree” if it is opposite. Other labels indicate where a comparison is not available due to a lack of differential expression detected in the original analysis (na.orig), the validation set (na.val), or both (na.all).(XLSX)  Click here for additional data file
Genes (9): BCL2A1 CTSB CTSL IFIT1 IFIT2 IFIT3 MX1 NFKBIA NUPR1

Column: pone.0261242.s009.xlsx-bal_M1_MoMa-Unnamed_0
Caption: cell type for BAL samples and 260 DEGs per cell type for PBMC samples (**S5**)  DEGs for BAL and PBMC samples respectively, separated by cell type, with raw p-values as well as FDR adjusted p-values.Each sheet is labeled by cell type. Column headings include indicators for which conditions are being compared where applicable. The conditions are numbered: “1 = healthy control”, “2 = mild COVID-19 patient”, “3 = severe COVID-19 patient”. For example, the prefix “g2_1” indicates the comparison of mild patient expression levels minus healthy control expression levels. Log-fold change is reported relative to the natural log. Columns labeled “pct.1”, “pct.2”, or “pct.3” indicate the percentage of cells in the condition corresponding to that number with detectable expression of a particular gene.(XLSX)  Click here for additional data file
Genes (1130): ABCA1 ABCG1 ABHD12 ABHD5 ABI3 ACO1 ACOT2 ACOT7 ACOT9 ACP2 ACP5 ACSL1 ACTB ACTG1 ACTR2 ACTR3 ADA2 ADAMTSL4 ADAP2 ADAR ADGRE5 ADISSP ADM ADTRP AGRP AHNAK AK2 AKIRIN2 AKR1A1 AKR1B1 ALAS1 ALDH1A1 ALDH2 ALDOA ALOX5 ALOX5AP ANAPC16 ANKRD22 ANPEP ANXA1 ANXA2R ANXA4 ANXA5 APEX1 APIP APOBEC3A APOC1 APOC2 APOE APOL6 AQP9 ARF1 ARF5 ARF6 ARFGAP3 ARHGAP18 ARHGDIA ARHGDIB ARID5A ARID5B ARL6IP1 ARL6IP4 ARL8B ARLN ARPC1B ARPC4 ATF3 ATF5 ATG3 ATOX1 ATP1B1 ATP5F1E ATP5IF1 ATP5MC2 ATP5MC3 ATP5ME ATP5MF ATP5MG ATP5MJ ATP5PO ATP6AP1 ATP6AP2 ATP6V0C ATP6V1B2 ATP6V1C1 ATP6V1F ATP6V1G1 ATRAID AXL AZI2 B2M B4GALT5 BACH1 BAG1 BAG3 BANF1 BAX BAZ1A BBLN BCL2A1 BEX4 BHLHE41 BLOC1S1 BLOC1S2 BLVRA BNIP3L BSG BST2 BTG1 C1QA C1QB C1QC C1orf162 C1orf56 C3AR1 C5AR1 CALHM6 CALM1 CALM2 CALM3 CALR CAPG CAPN2 CARD16 CASP1 CASP4 CAT CBR1 CBX3 CCDC85B CCDC88A CCL18 CCL2 CCL23 CCL3 CCL3L1 CCL4 CCL4L2 CCL7 CCL8 CCNI CCNL1 CCPG1 CCR1 CCRL2 CD14 CD151 CD163 CD274 CD300E CD300LF CD302 CD36 CD37 CD38 CD4 CD40 CD44 CD47 CD48 CD52 CD53 CD55 CD59 CD63 CD68 CD69 CD72 CD74 CD81 CD82 CD83 CD84 CD9 CD99 CDC42 CDC42EP3 CDKN1A CEBPB CEBPD CES1 CFD CFLAR CGAS CHCHD10 CHLSN CHP1 CHST11 CHURC1 CIAO2A CIB1 CIMAP1B CIRSR CITED2 CKAP4 CKLF CLDN7 CLEC12A CLEC2B CLEC4A CLEC4E CLEC5A CLIC1 CLU CMPK2 CNBP CNDP2 COMMD6 COMMD9 COMT COPS9 CORO1A CORO1B COX14 COX4I1 COX6C COX7C COXFA4 COXFA4L3 CPE CREG1 CREM CRIP1 CRTAP CSF2RB CSNK2B CSRNP1 CST3 CSTA CSTB CTNNB1 CTSB CTSC CTSH CTSL CTSS CXCL10 CXCL11 CXCL16 CXCL2 CXCL8 CXCL9 CYB5A CYB5R3 CYBA CYBB CYP1B1 CYP27A1 CYRIB CYSTM1 CYTH1 DAZAP2 DBNDD2 DDAH2 DDIT3 DDX60L DECR1 DEFB1 DEK DEMA1 DMAC1 DMXL2 DNAJA1 DNAJA4 DNAJB1 DNAJC15 DNASE2 DOK2 DPEP2 DPH3 DPYSL2 DRAM1 DRAP1 DSE DST DSTN DTX3L DUSP1 DUSP2 DUSP6 DYNLT1 ECH1 EDEM2 EEF1A1 EEF1B2 EGR2 EHD4 EIF1 EIF2AK2 EIF2S2 EIF3E EIF3H EIF3K EIF3L EIF4A1 EIF4A2 ELF1 ELOB ELOC EML4 EMP1 EMP3 EPSTI1 EREG ERH ERP29 ESRRA ETS2 ETV6 EVI2B EVL EWSR1 EZR FABP4 FABP5 FAM162A FAM177A1 FAU FBP1 FCER1G FCGR1A FCGR2A FCGR3A FCGRT FCN1 FERMT3 FFAR2 FFAR4 FGL2 FGR FIS1 FKBP15 FKBP4 FKBP8 FLNA FLOT1 FN1 FNDC3B FNIP2 FOLR3 FOS FOSB FPR1 FPR2 FPR3 FTL FXYD6 FYB1 G0S2 GAA GABARAP GADD45B GALM GAPDH GBP1 GBP2 GBP4 GBP5 GCH1 GCHFR GIMAP4 GK GLMP GLRX GLUL GM2A GMFG GMPR GNA13 GNB2 GNB4 GNG10 GNG5 GNPTG GOLGA4 GPD1 GPNMB GRB2 GRINA GRN GSN GSTO1 GSTP1 GTF2B GYPC H1-0 H2AC19 H2AC6 H2AZ1 H3-3A H3-3B HAMP HAVCR2 HCK HCST HDDC2 HEBP1 HELZ2 HERC5 HES4 HESX1 HEXA HEXB HIF1A HINT1 HK3 HLA-A HLA-B HLA-C HLA-DMA HLA-DMB HLA-DPA1 HLA-DPB1 HLA-DQA1 HLA-DQA2 HLA-DQB1 HLA-DRA HLA-DRB1 HLA-DRB5 HLA-E HLA-F HM13 HMGA1 HMGB1 HMGN1 HMGN2 HMGN3 HMOX1 HNMT HNRNPDL HNRNPH1 HP HPSE HSBP1 HSD17B11 HSH2D HSP90AA1 HSP90AB1 HSP90B1 HSPA1A HSPA1B HSPA5 HSPA6 HSPA8 HSPB1 HSPD1 HSPE1 HSPH1 ICAM1 ICAM2 ID2 IDO1 IER2 IER3 IER5 IFI16 IFI27 IFI27L2 IFI30 IFI35 IFI44 IFI44L IFI6 IFIH1 IFIT1 IFIT2 IFIT3 IFITM1 IFITM2 IFITM3 IFNGR2 IGF1 IGFBP2 IGFLR1 IL10RA IL15RA IL18 IL1B IL1R2 IL1RN IL27 IL4I1 IL6R INHBA INSIG1 IRF1 IRF2 IRF7 ISCU ISG15 ISG20 ITGA5 ITGAX ITM2B JAK1 JAML JPT1 JUN JUNB JUND KCTD12 KLF10 KLF2 KLF4 KLF6 KMO LACTB LAIR1 LAMTOR1 LAMTOR2 LAMTOR4 LAP3 LAPTM5 LCP1 LCP2 LDHB LGALS1 LGALS3 LGALS3BP LGALS9 LGMN LHFPL2 LILRA5 LILRB1 LILRB2 LILRB3 LILRB4 LIMS1 LIPA LITAF LMNB1 LPL LRP1 LRPAP1 LSM6 LST1 LTA4H LY6E LY86 LYN LYSMD2 LYZ MAFB MAN2B1 MAP1LC3B MAP3K8 MAPK6 MARCHF1 MARCKS MARCO MAX MCEMP1 MCL1 MCUB MDH1 MDK METRNL MFSD1 MGAT1 MGST2 MGST3 MICOS10 MICOS13 MIF MIF4GD MIIP MINK1 MIS18BP1 MLF2 MLX MME MMP19 MNDA MOB1A MORF4L1 MPP1 MRC1 MRPL17 MRPL27 MRPL34 MRPL54 MRPL57 MRPS18C MRPS21 MS4A4A MS4A6A MS4A7 MSR1 MT-ATP6 MT-ATP8 MT-CO1 MT-CO2 MT-CO3 MT-CYB MT-ND1 MT-ND2 MT-ND3 MT-ND4 MT-ND4L MT-ND5 MT-ND6 MT1F MT1X MT2A MTHFD2 MX1 MX2 MXD1 MYADM MYD88 MYDGF MYL12A MYO1G MYOF MZT2B N4BP2L2 NACA NADK NAGK NAMPT NAP1L1 NAPA NBDY NBN NBPF14 NCF1 NCF2 NCOA7 NDUFA1 NDUFA11 NDUFA13 NDUFA2 NDUFA7 NDUFB1 NDUFB2 NDUFB4 NDUFB7 NDUFB8 NDUFC2 NDUFS5 NECTIN2 NEDD8 NENF NEXN NFE2L2 NFKBIA NFKBIZ NINJ1 NME2 NMI NOP10 NOP53 NPM1 NR1H2 NR1H3 NR3C1 NRBF2 NRIP1 NRROS NT5C3A NUCB1 NUCKS1 NUPR1 OAS1 OAS2 OAS3 OASL OGFR OLR1 OPTN OSBPL1A OSCAR OTUB1 OTUD1 P2RX4 P2RX7 PABPC1 PARP10 PARP12 PARP14 PARP9 PCBP1 PCBP2 PCOLCE2 PDE4DIP PDIA3 PDLIM1 PDXK PEBP1 PECAM1 PET100 PFDN5 PFKFB3 PFN1 PGAM1 PGD PHACTR4 PHB1 PHF11 PHLDA1 PHLDA2 PHLDA3 PIK3AP1 PILRA PIM1 PIM3 PKM PLA2G7 PLAAT3 PLAAT4 PLAC8 PLAUR PLBD1 PLD3 PLEK PLEKHO1 PLSCR1 PLXDC2 PML PNPLA6 PNPT1 PNRC1 POLD4 POLR2L POMP PPARG PPCS PPDPF PPIA PPIB PPIC PPIF PPP1CB PPP1R15A PPP1R18 PPP4C PPT1 PRDX1 PRR13 PSAP PSMA1 PSMA2 PSMA6 PSMA7 PSMB10 PSMB3 PSMB6 PSMB8 PSMB9 PSME2 PSTPIP2 PTAFR PTGER2 PTMS PTPMT1 PTPRE PTTG1IP PYCARD PYURF RAB10 RAB13 RAB1A RAB20 RAB24 RAB31 RAB5IF RAB8A RAB8B RABGAP1L RACK1 RALA RASGEF1B RASSF4 RBCK1 RBM47 RBMS1 RBP4 RBX1 RELB RESF1 RETN REX1BD RGCC RGL1 RGS10 RGS2 RHBDD2 RHOA RHOB RHOG RIGI RIN2 RIPK2 RMDN3 RNASE1 RNASE2 RNASEK RNASET2 RND3 RNF114 RNF13 RNF130 RNF181 RNF19B RNF213 RPL10 RPL10A RPL11 RPL12 RPL13 RPL13A RPL14 RPL15 RPL17 RPL18A RPL19 RPL21 RPL22 RPL23 RPL23A RPL24 RPL26 RPL27 RPL27A RPL28 RPL29 RPL3 RPL30 RPL31 RPL32 RPL34 RPL35 RPL35A RPL36 RPL36A RPL37 RPL37A RPL38 RPL39 RPL4 RPL41 RPL5 RPL6 RPL7 RPL7A RPL8 RPL9 RPLP0 RPLP1 RPLP2 RPN1 RPS10 RPS11 RPS12 RPS13 RPS14 RPS15 RPS15A RPS16 RPS17 RPS18 RPS19 RPS2 RPS20 RPS23 RPS24 RPS25 RPS26 RPS27 RPS27A RPS27L RPS28 RPS29 RPS3 RPS3A RPS4X RPS5 RPS6 RPS7 RPS8 RPS9 RPSA RRAGC RRBP1 RSAD2 RSL1D1 RSL24D1 RTCB RTN3 RTP4 S100A10 S100A11 S100A12 S100A13 S100A4 S100A6 S100A8 S100A9 SAMD9 SAMD9L SAMSN1 SAP18 SARAF SAT1 SCARB2 SCCPDH SCD SCIMP SCP2 SDS SEC11A SEC61B SEC61G SEC62 SECTM1 SELL SEM1 SEPTIN11 SEPTIN4 SERF2 SERPINA1 SERPINB1 SERPINB2 SERPINB6 SERPINB9 SERPING1 SERPINH1 SERTAD1 SGK1 SGTB SH3BGRL SH3BGRL3 SH3GLB1 SHFL SHISA5 SHTN1 SIDT2 SIGLEC1 SIRPA SKP1 SLAMF7 SLAMF8 SLC25A37 SLC25A6 SLC2A3 SLC31A1 SLC31A2 SLC38A2 SLC39A8 SLC3A2 SLC43A2 SLC7A7 SLC8A1 SLCO2B1 SLIRP SMCHD1 SMIM26 SMIM29 SMIM30 SNU13 SNX1 SNX10 SNX2 SNX6 SOCS1 SOCS3 SOD1 SOD2 SP100 SP110 SPARC SPCS3 SPHK1 SPI1 SPINT2 SPN SPP1 SPTLC2 SQOR SQSTM1 SRGAP2 SRGN SRP14 SSB SSR4 SSU72 STAB1 STAC STAC3 STAP1 STAT1 STAT2 STAT3 STMN1 STOM STX11 STXBP2 SUB1 SUPT4H1 SVIL SYNGR2 TAGAP TANK TAOK1 TAP1 TASL TBC1D4 TBCA TCEA3 TCEAL4 TCEAL8 TCF7L2 TCIRG1 TCN2 TENT5A TFEC TFRC TGFB1 TGFBI TGM2 TGOLN2 THEMIS2 TIMP1 TIMP2 TKT TLR2 TMA7 TMBIM1 TMBIM4 TMED10 TMEM123 TMEM140 TMEM14C TMEM176A TMEM176B TMEM219 TMEM35B TMEM50A TMEM59 TMSB10 TMSB4X TMT1B TNF TNFAIP3 TNFAIP6 TNFRSF14 TNFRSF1A TNFRSF1B TNFSF10 TNFSF13 TNFSF13B TNNI2 TNS3 TOMM5 TOMM7 TPM3 TPM4 TREM1 TREM2 TRIB1 TRIM21 TRIM22 TRIR TRMT112 TSC22D3 TSPAN3 TSPAN4 TSPO TUBA1A TUBA1B TUBA1C TUBB TXN TXNIP TYMP TYROBP UBA52 UBALD2 UBB UBC UBE2B UBE2D1 UBE2D3 UBE2J1 UBE2L6 UBL5 UBR4 UCP2 UNC93B1 UPP1 UQCR10 UQCR11 UQCRB UQCRH UQCRQ USP15 USP18 VAMP5 VAMP8 VASP VAT1 VCAN VIM VKORC1 VMO1 VPS29 VSIG4 WARS1 WBP2 WDR83OS WIPF1 WSB1 XAF1 XRN1 YBX1 YWHAZ ZBP1 ZC3HAV1 ZEB2 ZFAND2A ZFP36 ZFP36L1 ZFP36L2 ZNF267 ZNF385A ZNF638 ZNF706 ZNFX1 ZNG1B ZYX

Column: pone.0261242.s009.xlsx-bal_M2_MoMa-Unnamed_0
Genes (1084): ABCA1 ABCG1 ABHD12 ABHD5 ABI3 ACO1 ACOT2 ACOT7 ACOT9 ACP2 ACP5 ACSL1 ACTB ACTG1 ACTR2 ACTR3 ADAM8 ADAM9 ADAP2 ADAR ADGRE5 ADH5 ADIPOR1 ADISSP ADM ADTRP AGRP AHNAK AIF1 AK2 AKIRIN2 AKR1B1 AKR1C3 ALAS1 ALDH1A1 ALDH2 ALDOA ALOX5 ALOX5AP ANKRD22 ANPEP ANXA1 ANXA4 ANXA5 AP1S2 APEX1 APIP APOBEC3A APOC1 APOC2 APOE APOL6 AQP9 AREG ARF1 ARF5 ARF6 ARHGAP18 ARHGDIA ARHGDIB ARID5B ARL4C ARL6IP1 ARL8B ARLN ARPC4 ATF3 ATF5 ATG3 ATOX1 ATP13A3 ATP1B1 ATP2A2 ATP5F1E ATP5IF1 ATP5MC2 ATP5ME ATP5MG ATP5MJ ATP5PO ATP6V0B ATP6V0C ATP6V1A ATP6V1B2 ATP6V1C1 ATP6V1F ATP6V1G1 ATRAID AXL AZI2 B2M B3GNT2 B4GALT5 BANF1 BASP1 BAX BAZ1A BBLN BCL2A1 BEX4 BHLHE41 BLOC1S1 BLOC1S2 BLVRA BNIP3L BRI3 BSCL2 BSG BST2 BTG1 C1QA C1QB C1QC C1orf162 C1orf56 C3AR1 C5AR1 C6orf62 CALHM6 CALM1 CALM2 CALM3 CALR CAMP CAPG CAPN2 CAPZA1 CARD16 CASP1 CAT CBR1 CBX3 CCDC85B CCDC90B CCL18 CCL2 CCL23 CCL3 CCL3L1 CCL4 CCL4L2 CCL7 CCL8 CCNI CCNL1 CCPG1 CCR1 CCRL2 CD14 CD151 CD163 CD164 CD274 CD300E CD300LF CD302 CD36 CD37 CD38 CD40 CD44 CD47 CD48 CD52 CD63 CD68 CD69 CD72 CD74 CD82 CD83 CD84 CD9 CD99 CDC42 CDC42EP3 CDKN1A CDV3 CEBPB CEBPD CES1 CFD CFLAR CHLSN CHMP4A CHP1 CHST11 CHURC1 CIAO2A CITED2 CKLF CLEC12A CLEC2B CLEC4A CLIC1 CLTC CMKLR1 CMPK2 CNBP CNDP2 CNPY3 COMMD6 COMMD9 COMT COPS9 COQ2 COX7C COX8A COXFA4 COXFA4L3 CPE CPVL CREG1 CREM CRIP1 CRTAP CSF2RB CSNK2B CST3 CSTA CSTB CTNNB1 CTSB CTSC CTSD CTSH CTSL CTSS CTSZ CXCL10 CXCL11 CXCL16 CXCL2 CXCL3 CXCL8 CXCL9 CYB5A CYB5R3 CYBA CYP1B1 CYP27A1 CYRIB CYSTM1 CYTH1 DAZAP2 DBNDD2 DCXR DDAH2 DDIT3 DDOST DDX17 DDX3X DDX5 DDX60L DECR1 DEFB1 DEK DEMA1 DMAC1 DMXL2 DNAJA1 DNAJC15 DNASE2 DOK2 DPEP2 DPH3 DPYSL2 DRAM1 DRAP1 DSE DST DSTN DTX3L DUSP1 DUSP6 DYNC1I2 DYNLT1 ECH1 EDEM2 EEF1A1 EEF1G EIF1 EIF2AK2 EIF2S2 EIF3E EIF3G EIF3H EIF3K EIF3L EIF4A2 EIF4G2 ELF1 ELOB ELOC EMILIN2 EMP1 EMP3 ENO1 EPHX1 EPN1 EPSTI1 EREG ERH ERP29 ESRRA ETHE1 ETS2 ETV6 EVI2B EVL EWSR1 EZR FABP4 FABP5 FAM162A FAM177A1 FAM20C FAU FBP1 FCER1G FCGR1A FCGR2A FCGR3A FCGRT FCN1 FFAR4 FGL2 FGR FKBP8 FLNA FLOT1 FN1 FNDC3B FNIP2 FOLR3 FOS FOSB FPR1 FPR3 FTH1 FUCA1 FUCA2 FXYD6 FYB1 G0S2 GAA GABARAP GADD45B GALM GAPDH GBP1 GBP2 GBP4 GBP5 GCH1 GCHFR GDF15 GIMAP4 GK GLMP GLRX GLUL GM2A GMFG GMPR GNA13 GNAS GNB1 GNB2 GNG10 GNG5 GNPTG GNS GOLGA4 GPD1 GPNMB GPR183 GPR65 GPRIN3 GRB2 GRINA GRN GSN GSTK1 GSTP1 GTF2B GUK1 GYPC H1-0 H2AJ H3-3A H3-3B HACD4 HAMP HAVCR2 HCAR2 HCST HDDC2 HEBP1 HELZ2 HERC5 HES4 HEXB HIF1A HK3 HLA-A HLA-B HLA-C HLA-DMA HLA-DMB HLA-DPA1 HLA-DPB1 HLA-DQA1 HLA-DQA2 HLA-DQB1 HLA-DRA HLA-DRB1 HLA-DRB5 HLA-E HLA-F HM13 HMGA1 HMGN2 HMGN3 HMOX1 HNMT HNRNPH1 HNRNPU HP HSBP1 HSD17B11 HSD3B7 HSP90AA1 HSP90AB1 HSP90B1 HSPA1A HSPA5 HSPA8 HSPE1 ICAM1 ICAM2 ID2 ID3 IDO1 IER2 IER3 IFI16 IFI27 IFI27L2 IFI30 IFI35 IFI44 IFI44L IFI6 IFIH1 IFIT1 IFIT2 IFIT3 IFITM1 IFITM2 IFITM3 IFNGR2 IGF2R IGFBP2 IGFLR1 IL10RA IL15RA IL18 IL1R2 IL1RN IL27 IL4I1 INHBA INSIG1 IQGAP1 IRAK1 IRF1 IRF2 IRF7 ISCU ISG15 ISG20 ITGA5 ITGAM ITGAX ITM2B JAK1 JAML JPT1 JUN JUNB JUND KDELR1 KLF2 KLF4 KLF6 KLHDC8B KMO LACTB LAIR1 LAMTOR4 LAP3 LAPTM5 LCP2 LDHB LGALS1 LGALS3 LGALS3BP LGALS9 LGMN LHFPL2 LILRB1 LILRB2 LILRB3 LILRB4 LIMS1 LIPA LITAF LMBRD1 LMNA LPL LRP1 LRPAP1 LSM6 LST1 LTA4H LY6E LY86 LYN LYSMD2 LYZ M6PR MAFB MAN2B1 MAP1LC3B MAP3K8 MAPK6 MARCHF1 MARCKS MARCO MCEMP1 MCL1 MCUB MDH1 MDK METRNL MFSD1 MFSD12 MGAT1 MGLL MGST2 MGST3 MICOS10 MIDN MIF MIF4GD MIIP MINK1 MIS18BP1 MLX MME MMP19 MNDA MOB1A MPP1 MRC1 MRPL17 MRPL23 MRPL27 MRPL54 MRPS18C MS4A4A MS4A6A MS4A7 MSR1 MT-ATP6 MT-ATP8 MT-CO1 MT-CO2 MT-CO3 MT-CYB MT-ND1 MT-ND2 MT-ND3 MT-ND4 MT-ND4L MT-ND5 MT-ND6 MT1F MT1X MT2A MTHFD2 MX1 MX2 MXD1 MYADM MYD88 MYDGF MYOF MZT2B N4BP2L2 NACA NADK NAGK NAMPT NAP1L1 NAPA NBN NBPF14 NCF1 NCF2 NCOA7 NCSTN NDUFA11 NDUFA12 NDUFA13 NDUFA7 NDUFB1 NDUFB8 NDUFC2 NDUFS5 NECTIN2 NEDD8 NEU1 NEXN NFE2L2 NFKBIA NFKBIZ NGRN NINJ1 NME2 NMI NOP10 NOP53 NPC1 NPC2 NPL NPM1 NR1H2 NR1H3 NR3C1 NRIP1 NRP2 NRROS NT5C3A NUCB1 NUP214 NUPR1 OAS1 OAS2 OAS3 OASL OLR1 OPTN OSBPL1A OSCAR OTUB1 OTUD1 P2RX4 P2RX7 P4HB PABPC1 PARP10 PARP12 PARP14 PARP9 PCBP1 PCBP2 PCOLCE2 PDE4DIP PDIA3 PDIA6 PDLIM1 PDXK PEA15 PEBP1 PECAM1 PET100 PFDN5 PFKFB3 PFN1 PGD PHACTR4 PHB1 PHF11 PHLDA1 PHLDA2 PHLDA3 PILRA PIM1 PIM3 PKD2L1 PKM PLA2G7 PLAAT3 PLAAT4 PLAUR PLBD1 PLD3 PLEK PLEKHB2 PLEKHO1 PLPP3 PLSCR1 PML PNPLA2 PNPLA6 PNRC1 POLD4 POLR2L POMP PPARG PPDPF PPIB PPIC PPP1CB PPP1R15A PPP1R18 PPT1 PRCP PRDX1 PRR13 PRSS21 PSMA1 PSMA2 PSMA6 PSMA7 PSMB10 PSMB2 PSMB6 PSMB8 PSMB9 PSMC2 PSME2 PTAFR PTGER2 PTMS PTPMT1 PTPRE PTTG1IP PYCARD PYURF RAB10 RAB13 RAB1A RAB20 RAB31 RAB5IF RAB8A RABAC1 RABGAP1L RACK1 RALA RAP2B RASSF4 RBM3 RBM39 RBM47 RBMS1 RBP4 RBPJ RBX1 RETN REX1BD RGCC RGL1 RGS1 RGS10 RHBDD2 RHEB RHOA RHOB RHOC RHOG RIGI RIPK2 RMDN3 RNASE1 RNASEK RNASET2 RNF114 RNF13 RNF130 RNF19B RNF213 RPL10 RPL10A RPL11 RPL12 RPL13 RPL13A RPL14 RPL15 RPL17 RPL18A RPL19 RPL21 RPL22 RPL23 RPL23A RPL24 RPL26 RPL27 RPL27A RPL28 RPL29 RPL3 RPL30 RPL31 RPL32 RPL34 RPL35 RPL35A RPL36 RPL36A RPL37 RPL37A RPL38 RPL39 RPL4 RPL41 RPL5 RPL6 RPL7 RPL7A RPL8 RPL9 RPLP1 RPLP2 RPN1 RPS10 RPS11 RPS12 RPS13 RPS14 RPS15 RPS15A RPS16 RPS17 RPS18 RPS19 RPS2 RPS20 RPS23 RPS25 RPS26 RPS27 RPS27A RPS28 RPS29 RPS3 RPS3A RPS4X RPS5 RPS6 RPS8 RPS9 RPSA RRAGC RSAD2 RSL1D1 RSL24D1 RTCB RTN3 RTN4 RTP4 S100A10 S100A13 S100A4 S100A8 S100A9 SAMD9 SAMD9L SAMHD1 SAMSN1 SARAF SAT1 SCARB2 SCCPDH SCD SCIMP SCP2 SCPEP1 SDC2 SDC3 SDS SDSL SEC11A SEC61B SEC61G SEC62 SECTM1 SEM1 SEPTIN11 SEPTIN4 SERF2 SERPINA1 SERPINB6 SERPING1 SGK1 SH3BGRL SH3BGRL3 SH3GLB1 SHFL SHISA5 SHTN1 SIDT2 SIGLEC1 SIRPA SKP1 SLAMF7 SLAMF8 SLC25A6 SLC27A3 SLC2A3 SLC31A1 SLC31A2 SLC38A2 SLC39A8 SLC3A2 SLC43A2 SLC7A7 SLCO2B1 SLFN5 SMCHD1 SMIM29 SMIM3 SMIM30 SMPDL3A SNRPC SNX1 SNX10 SNX2 SNX6 SOAT1 SOCS1 SOCS3 SOD2 SP110 SPARC SPCS3 SPHK1 SPI1 SPINT2 SPN SPP1 SQOR SQSTM1 SRGAP2 SRGN SRP14 SSB SSU72 STAB1 STAC STAC3 STAP1 STAT1 STAT2 STAT3 STMN1 STOM STX11 STX4 STXBP2 SUB1 SUPT4H1 SVIL SYNGR2 TAGAP TAGLN2 TAOK1 TAP1 TASL TBC1D4 TBCA TBXAS1 TCEA3 TCEAL4 TCEAL8 TCF7L2 TCIRG1 TCN2 TENT5A TFEC TFRC TGFB1 TGFBI TGFBR2 TGM2 TGOLN2 THEMIS2 TIMP1 TKT TLN1 TLNRD1 TLR2 TMA7 TMBIM1 TMBIM4 TMED10 TMEM123 TMEM140 TMEM14C TMEM176A TMEM176B TMEM179B TMEM219 TMEM35B TMEM50A TMSB10 TMSB4X TNFAIP3 TNFRSF14 TNFRSF1B TNFSF10 TNFSF13 TNFSF13B TNNI2 TNS3 TOMM5 TOMM7 TPM3 TPM4 TREM1 TREM2 TRIM21 TRIM22 TRMT112 TSC22D3 TSPAN3 TSPAN4 TSPO TTYH3 TUBA1B TUBA1C TXN TXNIP TYMP TYROBP UBA52 UBB UBC UBE2D3 UBE2J1 UBE2L6 UBL5 UCP2 UPP1 UQCR11 UQCRB UQCRH UQCRQ USP18 VAMP5 VAMP8 VASP VAT1 VCAN VIM VKORC1 VMO1 VSIG4 WARS1 WBP2 WDR83OS WIPF1 WSB1 WTAP XAF1 XRN1 YWHAZ ZBP1 ZC3HAV1 ZEB2 ZFAND5 ZFP36 ZFP36L1 ZFP36L2 ZNF385A ZNF638 ZNF706 ZNFX1 ZYX

Column: pone.0261242.s009.xlsx-bal_NK-Unnamed_0
Genes (1202): ABHD5 ABI3 ABLIM1 ACAP1 ACOT7 ACP5 ACSL1 ACTB ACTG1 ACTN4 ACTR3 ADAM8 ADAR ADD3 ADGRE5 ADISSP AGRP AHNAK AIF1 AKAP13 AKAP9 AKNA AKR1B1 ALDH1A1 ALDH2 ALDOA ALOX5 ALOX5AP ANKRD12 ANKRD44 ANXA1 ANXA2 ANXA2R ANXA5 ANXA6 AOAH AP2S1 APBB1IP APLP2 APMAP APOBEC3A APOBEC3G APOC1 APOC2 APOE APOL6 APRT AQP9 ARAP2 AREG ARF1 ARF5 ARF6 ARGLU1 ARHGAP15 ARHGAP30 ARHGAP45 ARHGAP9 ARHGDIA ARHGDIB ARHGEF1 ARHGEF3 ARID4B ARID5A ARL4C ARL6IP1 ARL6IP6 ARLN ARPC1B ARPC3 ARPC5L ASAH1 ATF3 ATF5 ATOX1 ATP1B1 ATP2B4 ATP5F1B ATP5F1E ATP5ME ATP5MF ATP5MG ATP5MJ ATP5MK ATP5PO ATP6V0B ATP6V0C ATP6V1B2 ATP6V1F ATP6V1G1 ATP8B4 ATRX AUP1 AXL B3GNT2 B4GALT5 BAG1 BATF BAZ1A BAZ1B BCL2A1 BCLAF1 BDP1 BHLHE40 BHLHE41 BIN1 BIN2 BIRC3 BLOC1S1 BLVRA BLVRB BPTF BRD2 BRI3 BST2 BTF3 BTG1 BTG2 BTN3A1 BTN3A2 BTN3A3 BUB3 C11orf58 C12orf57 C12orf75 C1GALT1 C1QA C1QB C1QC C1orf162 C1orf56 C21orf91 CALCOCO2 CALHM6 CALM1 CALM2 CALR CAPG CAPN2 CAPZB CAT CBLB CCDC69 CCDC85B CCDC88A CCL2 CCL3 CCL3L1 CCL4 CCL4L2 CCL5 CCL7 CCL8 CCND2 CCND3 CCNI CCNL1 CCR1 CD14 CD163 CD2 CD247 CD2AP CD300A CD300E CD302 CD37 CD38 CD3D CD3E CD3G CD44 CD48 CD52 CD53 CD63 CD68 CD69 CD7 CD74 CD81 CD83 CD8A CD8B CD9 CD96 CD99 CDC37 CDC42 CDK17 CDK2AP2 CDK6 CDKN1A CDKN1B CDKN2D CEBPB CEBPD CELF2 CENPC CES1 CFD CFLAR CHCHD10 CHD2 CHP1 CHST11 CHST12 CIRBP CISH CLDND1 CLEC12A CLEC2B CLEC2D CLEC7A CLIC1 CLIC3 CLU CMC1 CMPK2 CMTM3 CNBP CNN2 COMMD6 COPS9 CORO1A CORO1C COTL1 COX17 COX5A COX5B COX6B1 COX6C COX7B COX7C COXFA4 COXFA4L3 CPNE1 CPVL CREG1 CREM CRIP1 CSK CST3 CST7 CSTA CSTB CTNNB1 CTSB CTSC CTSD CTSH CTSL CTSS CTSW CTSZ CXCL10 CXCL11 CXCL16 CXCL2 CXCL8 CXCR3 CXCR4 CXCR6 CYBA CYBB CYFIP2 CYLD CYP27A1 CYRIB CYTIP DAB2 DAZAP2 DCK DCXR DDIT4 DDOST DDX17 DDX5 DDX6 DDX60 DDX60L DEF6 DEFB1 DEK DENND2D DGUOK DMAC1 DNAJB1 DNAJC1 DOCK10 DOCK8 DPYSL2 DRAP1 DSTN DTX3L DUSP1 DUSP2 DUSP6 DYNLL1 DYNLT1 EEF1A1 EEF1B2 EEF1D EEF2 EID1 EIF1 EIF2AK2 EIF2S2 EIF3E EIF3F EIF3G EIF4A2 EIF4G1 EIF4G2 EIF5A ELF1 ELOB EMB EMD EMP1 EMP3 ENDOD1 ENO1 EOMES EPB41 EPC1 EPSTI1 ERAP2 ESRRA ETS1 EVI2B EVL EWSR1 EZR FABP4 FABP5 FASLG FBP1 FBXO6 FCER1G FCGR1A FCGR2A FCGR3A FCGRT FCMR FCN1 FCRL6 FGD3 FGFBP2 FKBP11 FLI1 FLOT1 FN1 FNBP1 FNBP4 FNDC3B FNIP2 FOS FOSB FPR1 FTH1 FTL FUS FXYD5 FYB1 FYN FYTTD1 G0S2 GAA GABARAP GADD45B GALM GAPDH GATA3 GBP1 GBP2 GBP4 GBP5 GCA GCC2 GCH1 GCHFR GIMAP1 GIMAP2 GIMAP4 GIMAP6 GIMAP7 GLRX GLUL GMFG GNB2 GNG2 GNG5 GNLY GNPTAB GOLGA4 GOLGB1 GPBP1 GPNMB GPR171 GPR174 GPR183 GPR25 GPX4 GRINA GRN GSTK1 GSTO1 GSTP1 GUK1 GYG1 GZMA GZMB GZMH GZMK GZMM H1-4 H3-3B H4C3 HAVCR2 HCK HCLS1 HCST HELB HELZ2 HERC5 HERC6 HERPUD2 HES4 HEXA HEXB HIF1A HLA-A HLA-B HLA-C HLA-DMA HLA-DMB HLA-DPA1 HLA-DPB1 HLA-DQA1 HLA-DQB1 HLA-DRA HLA-DRB1 HLA-DRB5 HLA-E HLA-F HM13 HMGA1 HMGN4 HMOX1 HNMT HNRNPA0 HNRNPA1 HNRNPA2B1 HNRNPA3 HNRNPC HNRNPDL HNRNPF HNRNPH3 HNRNPK HNRNPR HNRNPU HNRNPUL1 HOPX HP HSD17B11 HSH2D HSP90AA1 HSP90B1 HSPA1A HSPA1B HSPA5 HSPA8 HSPB1 ICAM3 ID2 IDH2 IDO1 IER2 IER3 IFI16 IFI27 IFI30 IFI35 IFI44 IFI44L IFI6 IFIH1 IFIT1 IFIT2 IFIT3 IFIT5 IFITM1 IFITM2 IFITM3 IFNG IFNGR2 IGF1 IGSF6 IKZF1 IKZF3 IL10RA IL16 IL1RN IL27RA IL2RB IL32 IL7R ILK IMP3 INHBA INPP5D IPCEF1 IQGAP2 IRF1 IRF2 IRF7 ISG15 ISG20 ITGA4 ITGAL ITGB1 ITGB7 ITK ITM2A ITM2B ITM2C IVNS1ABP JAK1 JAML JPT1 JUN JUNB KCTD12 KDM5A KHDRBS1 KIAA0040 KIF2A KIR2DL4 KLF2 KLF6 KLRB1 KLRC1 KLRC3 KLRD1 KLRF1 KMT2E KPNB1 KRAS KRTCAP2 LAG3 LAMP2 LAMP3 LAMTOR1 LAMTOR2 LAMTOR4 LAMTOR5 LAP3 LAPTM4A LAPTM5 LAT LBH LCK LCP1 LCP2 LDHA LGALS1 LGALS3 LGALS3BP LGMN LILRB4 LIMD2 LIMS1 LIPA LITAF LNPEP LPIN2 LPL LRP1 LRP10 LRPAP1 LSM14A LSM2 LSP1 LST1 LTA4H LTB LUC7L3 LY6E LY86 LY96 LYN LYSMD2 LYST LYZ MACF1 MAFB MAP3K8 MARCHF1 MARCKS MARCO MAT2B MATK MBNL1 MBP MCEMP1 MCL1 MCTP2 MDH1 MED10 MGAT1 MGST2 MGST3 MICOS10 MIER1 MIF MNDA MOB1A MRC1 MRFAP1L1 MRPS6 MS4A4A MS4A6A MS4A7 MSN MSR1 MT-ATP6 MT-ATP8 MT-CO1 MT-CO2 MT-CO3 MT-CYB MT-ND1 MT-ND2 MT-ND3 MT-ND4 MT-ND4L MT-ND5 MT-ND6 MT1X MT2A MTHFD2 MX1 MX2 MXD1 MYCBP2 MYH9 MYL12A MYL12B MYL6 N4BP1 N4BP2L2 NACA NAMPT NAP1L1 NAP1L4 NAPA NCF1 NCF2 NCOR1 NCOR2 NCR1 NDUFA1 NDUFA11 NDUFA13 NDUFA3 NDUFB1 NDUFB2 NDUFB8 NDUFC2 NDUFS5 NEDD8 NENF NFATC2 NFKBIA NFKBIZ NHERF1 NINJ1 NIPBL NKG7 NLRC3 NLRC5 NME2 NMI NONO NOP10 NOP53 NPC2 NPM1 NR3C1 NSD3 NT5C NT5C3A NUB1 NUCLEOLIN NUP214 NUPR1 OAS1 OAS2 OAS3 OASL OAZ1 OCIAD2 ODF2L OGFR OGT OLR1 OPTN OSTF1 OTUB1 PABPC1 PAFAH1B1 PALM2AKAP2 PARP1 PARP10 PARP12 PARP14 PARP8 PARP9 PAXX PCBP1 PCGF5 PCM1 PCOLCE2 PDCD4 PDCD6 PDIA3 PDIA6 PDLIM1 PEBP1 PET100 PFDN5 PFN1 PGAM1 PGD PHF11 PHF3 PHLDA1 PHLDA3 PHYKPL PIK3CD PIK3R1 PILRA PIM1 PIM2 PIM3 PITPNC1 PLAAT4 PLAC8 PLAUR PLBD1 PLD3 PLEK PLEKHF1 PLIN2 PLP2 PLSCR1 PLXDC2 PML PNISR PNN PNPLA6 PNPT1 PNRC1 PNRC2 POLR1H POLR2L POMP PPARG PPIB PPM1K PPP1CA PPP1R12A PPP1R15A PPP1R18 PPP1R2 PPP2R1A PPP3CC PPP4C PPP4R3B PPT1 PRDM1 PRDX1 PRF1 PRKACB PRKCH PRKD2 PRKX PRMT2 PRPF40A PRRC2C PSAP PSIP1 PSMA2 PSMA4 PSMA5 PSMA6 PSMA7 PSMB10 PSMB8 PSMB9 PSME1 PSME2 PSTPIP1 PTGER2 PTGES3 PTMA PTPMT1 PTPN22 PTPN4 PTPN7 PTPRC PTPRCAP PTPRE PYCARD PYHIN1 RAB11B RAB13 RAB1B RAB24 RAB27A RAB29 RABAC1 RABGAP1L RAC1 RAC2 RAD21 RALA RALY RAN RAP1B RASA2 RASAL3 RASSF1 RASSF5 RBBP6 RBCK1 RBL2 RBM39 RBMS1 RBP4 RCSD1 REL RELB RESF1 RETN RGCC RGS1 RGS10 RHOA RHOF RHOH RIGI RIPOR2 RNASE1 RNASET2 RNF167 RNF213 RNPS1 ROCK1 RPL10 RPL10A RPL11 RPL12 RPL13 RPL13A RPL14 RPL15 RPL17 RPL18 RPL18A RPL19 RPL21 RPL22 RPL22L1 RPL23 RPL23A RPL26 RPL27 RPL27A RPL28 RPL29 RPL3 RPL30 RPL31 RPL32 RPL34 RPL35 RPL35A RPL36A RPL37 RPL37A RPL38 RPL39 RPL4 RPL41 RPL6 RPL7 RPL7A RPL9 RPLP0 RPLP1 RPLP2 RPS10 RPS11 RPS12 RPS14 RPS16 RPS17 RPS18 RPS19 RPS2 RPS20 RPS21 RPS23 RPS24 RPS25 RPS26 RPS27 RPS27A RPS27L RPS29 RPS3 RPS3A RPS4X RPS4Y1 RPS5 RPS6 RPS7 RPS8 RPS9 RPSA RSAD2 RSBN1L RSF1 RSL24D1 RSRP1 RTN3 RTN4 RTP4 RUNX3 S100A10 S100A11 S100A12 S100A13 S100A4 S100A6 S100A8 S100A9 SAMD3 SAMD9 SAMD9L SAMSN1 SARAF SASH3 SAT1 SATB1 SCD SCML4 SDCBP SDS SEC11A SEC61B SEC62 SELL SELPLG SEMA4D SEPTIN1 SEPTIN6 SEPTIN7 SEPTIN9 SERBP1 SERF2 SERPINA1 SERPINB1 SERPINB9 SERPING1 SETD2 SETX SF1 SF3A2 SF3B1 SF3B2 SF3B4 SFPQ SGK1 SH2D1A SH2D1B SH2D2A SH3BGRL SH3BGRL3 SH3BP1 SHFL SHISA5 SIGIRR SKAP1 SLA SLA2 SLAMF7 SLC11A1 SLC25A37 SLC25A6 SLC2A3 SLC38A1 SLC38A2 SLC3A2 SLC7A5 SLC7A7 SLCO2B1 SLFN12L SLFN5 SLIRP SLTM SMARCA5 SMCHD1 SMCO4 SMG1 SMIM30 SNRPA SNRPD2 SNX10 SNX20 SNX6 SOCS1 SOD2 SON SP100 SP110 SP140 SPI1 SPOCK2 SPP1 SPSB3 SPTAN1 SQSTM1 SRGN SRP14 SRP9 SRSF10 SRSF11 SRSF5 SRSF7 SSNA1 SSR2 STAG2 STAT1 STAT2 STAT3 STAT4 STK10 STK17A STK17B STK4 STMN1 STOM STXBP2 SUB1 SUN2 SVIL SYNE1 SYNE2 SYNRG SYTL1 SYTL2 SYTL3 TAF15 TAF7 TAGAP TAOK1 TAP1 TAPBP TBC1D10C TBCA TBX21 TC2N TCEA1 TCEAL4 TCF7 TCF7L2 TCIRG1 TERF2IP TES TFEC TFRC TGFB1 TGFBI TGM2 TGOLN2 THRAP3 TIGIT TIMP1 TIMP2 TINF2 TKT TLE5 TLN1 TMBIM4 TMC8 TMEM109 TMEM123 TMEM140 TMEM258 TMEM35B TMEM50A TMSB10 TMSB4X TMX4 TNF TNFAIP3 TNFAIP8 TNFRSF18 TNFRSF1B TNFSF10 TNFSF13B TNFSF14 TNIP1 TNNI2 TOMM7 TOX TPI1 TPM3 TPM4 TPR TPST2 TRABD TRAF3IP3 TRAF5 TRAFD1 TRANK1 TREM1 TREM2 TRIM21 TRIM22 TRIM56 TRIR TSC22D3 TSC22D4 TSEN54 TSPO TUBA1B TUBA4A TXK TXN TXNIP TYMP TYROBP UBA52 UBAC2 UBB UBC UBE2D2 UBE2D3 UBE2I UBE2J1 UBE2L6 UBE3A UBL5 UCP2 UPP1 UQCR10 UQCR11 UQCRB UQCRH UQCRQ USP15 USP18 UTRN VAMP5 VAMP8 VCP VIM VKORC1 VMO1 VPS13C VPS37B VSIG4 WARS1 WAS WDR1 WIPF1 XAF1 XBP1 XCL1 XCL2 XRN1 YBX1 YTHDC1 YWHAB YWHAQ YWHAZ ZAP70 ZBP1 ZC3HAV1 ZEB2 ZFP36 ZFP36L1 ZFP36L2 ZNF683 ZNF800 ZNFX1 ZRANB2 ZYX
